Paper: PMC7113370
Gene lists read by software from the paper's tables and supplementary files (Rummagene). Names were converted to human gene symbols, whatever the organism studied; row order is not kept.

Column: fgene-11-00286.nxml--Gene_name
Caption: KIT genes located, other genes, consist of CNOT9, SULT4A1, and SERPINB10, underwent subordinate selection (**Table 2**)  Gene located in selective regions of LS2 vs LS1 and LS3 vs LS1 with Z(Fst) > 5NovelKCNH7KITKMT2E[Lrrfip1]SLC4A7TNK2[Ebag9]CNOT9[Rpl7a]RTTN[Akr1c21]SULT4A1PNPLA5[Serpinb2]SERPINB10ENPP3ENPP1IFIH1[Cxcr2][Rufy4][Baz2b]CARD6PRKAA1TTKPAK1PSMA6ZDHHC13[Gdpd4]PARD3BTANC2PSAPCDH23LCA5SORL1ELOVL4SMAD9ALG5PRKDC[H3f3b]PRMT3[Pctp]ATXN2
Genes (31): SORL1, CDH23, RTTN, KIT, CNOT9, PNPLA5, TTK, PAK1, ENPP1, SMAD9, PARD3B, PRMT3, ENPP3, ALG5, KCNH7, ATXN2, LCA5, IFIH1, TNK2, SERPINB10, CARD6, ZDHHC13, SLC4A7, KMT2E, PRKAA1, TANC2, PSMA6, PRKDC, SULT4A1, PSAP, ELOVL4

Column: Table_4.XLSX-Sheet1-Unnamed_5
Caption: other genes, consist of CNOT9, SULT4A1, and SERPINB10, underwent subordinate selection (Table 2 and **Supplementary Table S4**)  Mutation loci of candidate genes in both LS2 vs LS1 and LS3 vs LS1  Click here for additional data file
Genes (30): TTK, PSAP, PRKDC, PARD3B, TNK2, ENPP3, PNPLA5, KCNH7, CARD6, PAK1, CNOT9, SULT4A1, SMAD9, SLC4A7, ENPP1, LCA5, KIT, PRMT3, PRKAA1, ALG5, RTTN, SORL1, ZDHHC13, SERPINB10, PSMA6, ELOVL4, ATXN2, TANC2, IFIH1, CDH23
